Gene lists read by software from the paper's tables and supplementary files (Rummagene). Names were converted to human gene symbols, whatever the organism studied; row order is not kept.

Genes (13): APAF1, BIRC3, CASP3, CASP6, CASP9, CYCS, FADD, FOS, ICAM1, IKBKG, NFKB1, NFKBIE, TNFRSF12A
Column: fimmu-08-01739.nxml--GENE
Caption: PCR Systems (Life Technologies, ThermoFisher Scientific, Waltham, MA, USA) using primers listed in Table **1**  Primer sequences for quantitative RT-PCRNFKB1TNFRSF12ALFA-1ICAM-1Hypoxanthine phosphoribosyltransferase 1FOSBIRC3FADDNFKBIECASP3CASP6CASP9APAF1CYCSIKBKG

Genes (835): AAAS, AAK1, AARS1, ABCA1, ABCF1, ABHD18, ACBD4, ACOT13, ACOT8, ACP5, ACSL1, ACTN1, ADGRL1, AFG2B, AGO2, AGPAT1, AHCYL2, AHNAK, AIF1, AIP, AKAP7, ALDH1A1, ALDH1A2, ALDH1B1, ALG8, AMMECR1L, ANAPC15, ANG, ANKRD37, ANO8, AP1G1, AP1G2, APEH, ARB2A, ARF3, ARHGAP19, ARHGEF6, ARID4B, ARL5B, ARL8B, ARRDC2, ASCC2, ASGR1, ASPH, ASXL2, ATF5, ATG4C, ATP1B3, ATP5F1E, ATP5IF1, ATP5MC2, ATP5ME, ATXN2L, AUTS2, B3GNT5, B4GALT1, BAG3, BANF1, BANP, BAZ1A, BBLN, BBX, BCAR3, BCAT1, BCOR, BFAR, BHLHE40, BID, BIRC2, BIRC3, BLOC1S1, BLVRA, BOD1, BPGM, BRD1, BRICD5, BSG, C16orf86, C1QB, C21orf58, CA11, CABLES1, CACNA2D3, CAMK2G, CAMKMT, CARD11, CASZ1, CBX1, CCAR1, CCDC112, CCDC167, CCDC174, CCDC93, CCL2, CCNH, CCR7, CCRL2, CD163, CD1A, CD1D, CD320, CD33, CD36, CD4, CD52, CD79B, CD82, CDC42EP2, CDCA4, CDK11A, CDK5R1, CDK9, CEBPZ, CEMIP2, CENPT, CEP350, CHCHD5, CHD1, CHIC2, CHKA, CHORDC1, CHRNA10, CIAO2A, CIDEB, CITED4, CKLF, CKS1B, CLCF1, CLCN6, CLEC11A, CLEC12A, CLEC2B, CLEC4A, CLEC5A, CLEC7A, CMC1, CNOT6L, COL7A1, COPA, COPZ1, CORO1A, CORO1B, COX6B1, COXFA4L3, CPNE3, CPNE8, CPVL, CRACDL, CREBRF, CRK, CRY1, CSNK1D, CTPS1, CTPS2, CTSK, CTSL, CWC25, CYLD, CZIB, DAGLA, DCTPP1, DDB1, DDI2, DDX17, DECR1, DEFA1, DEFA1B, DEFA3, DENND5A, DERA, DFFA, DGCR6L, DGLUCY, DHCR7, DHX33, DNAJA1, DNAJA4, DNAJB1, DNAJB14, DNAJB2, DNAJC10, DNAJC13, DNAJC5, DNAL4, DNASE2, DPEP2, DPM3, DPYSL2, DRAM2, DSE, DTX3, DUSP10, DYNLRB1, DYRK2, DYRK4, E2F3, EAF2, EBI3, EDEM2, EEPD1, EHD1, EIF1AD, EIF5B, EIPR1, ELF4, ELL2, ELOB, EMD, EML4, ENC1, ENTPD4, EP300, EPAS1, ERGIC2, ERRFI1, EXOSC3, EXOSC5, EZR, FADD, FAM111A, FAM120AOS, FAM131A, FAM133B, FAM174C, FAM177A1, FAM43A, FASLG, FBXL5, FBXO28, FBXO30, FBXO38, FBXW7, FCER1A, FCGRT, FCHSD2, FCRLA, FEZ1, FGL2, FIG4, FIS1, FKBP4, FNIP1, FOS, FOSL2, FOXC2, FOXN3, FOXO3, FPR3, G6PC3, GABARAPL1, GALNT11, GALNT6, GALR2, GASK1B, GATAD2A, GCC1, GDPD3, GHDC, GK, GLCE, GLRX, GM2A, GMEB1, GMFB, GMPS, GNA12, GNA15, GNAI3, GNL1, GNL2, GOLGA8A, GOT1, GPAT4, GPATCH2L, GPBP1, GPD1L, GPR132, GPR137B, GPR84, GRPEL2, GSPT1, GSTK1, GTPBP4, GTSF1, GZMA, H3-3B, H4C3, HAMP, HAVCR2, HBP1, HDDC3, HELB, HERC6, HES4, HES6, HEY1, HEY2, HIBADH, HIGD2A, HINT2, HIPK2, HLA-DOB, HM13, HMBS, HMOX1, HNRNPM, HP, HPS6, HROB, HSD17B4, HSP90AA1, HSP90AB1, HSPA1A, HSPA1B, HSPB1, HSPD1, HSPH1, HTRA1, HYCC2, IARS2, ICOSLG, ID3, IER5, IFI27L2, IFT25, IFT57, IL1A, IL1RAP, IL4I1, IL6R, IMPA2, INO80E, INPP1, IRAK2, IRF1, IRF3, IRF4, ISG20L2, ITFG1, ITGA5, ITGAV, ITPRIPL2, JAG2, JAML, JOSD1, JOSD2, KBTBD8, KCNH4, KCTD11, KCTD20, KLF4, KLF6, KLHDC4, KLHL6, KRT86, KXD1, LACTB, LAMB3, LAMTOR1, LAMTOR2, LCK, LEMD3, LEPROT, LGALS2, LGALS3, LGALS3BP, LGALS9B, LGMN, LHFPL2, LIMS1, LIN7B, LIPN, LMNA, LOC728743, LONRF3, LPIN1, LRFN3, LRRC41, LSM2, LTO1, LUZP1, LY6E, LY86, LYN, LYSMD3, MAGED1, MAK16, MAMLD1, MAP2K3, MAP3K12, MAP3K2, MAP3K6, MAP3K8, MARCHF1, MARCHF3, MARCKS, MARCKSL1, MBP, MCCC1, MCRIP2, MCTS1, MED1, MED19, MED21, MED28, MED6, MEGF9, MELTF, MERTK, METRNL, MFAP1, MFAP3, MGST1, MGST2, MICOS13, MIIP, MN1, MNDA, MOB1A, MOB3A, MPO, MPV17, MRI1, MRPL18, MRPL24, MRPL34, MRPL48, MS4A6A, MS4A7, MT1F, MT1X, MTAP, MTARC1, MTF2, MTM1, MTMR6, MYL6B, MYO9A, NAA38, NAALADL1, NAB1, NABP1, NAIP, NANOS3, NAT10, NAXE, NBPF20, NBPF8, NCOA7, NCR3LG1, NDE1, NDEL1, NDFIP2, NDRG1, NDUFA1, NDUFA13, NDUFA3, NDUFB3, NDUFB7, NEDD8, NEMF, NEU4, NFAT5, NFATC1, NFE2L2, NFKB1, NFKBIA, NFKBID, NFKBIE, NFX1, NGRN, NIBAN1, NIBAN3, NINJ1, NIP7, NIPBL, NKRF, NMRAL1, NOCT, NPAT, NPM3, NPTX1, NREP, NRIP3, NRROS, NSMAF, NTAQ1, NTHL1, NUDT1, NUDT22, NUDT5, OLIG2, OLR1, OSGIN1, OTULIN, OXSR1, PABPC1, PACC1, PAF1, PAFAH1B1, PAFAH1B3, PDS5A, PDSS2, PDXK, PDZD4, PER2, PEX11G, PFKFB3, PHACTR1, PHF20, PHF20L1, PHLDA1, PHLDA2, PHLDB1, PHPT1, PHRF1, PI4K2A, PIAS4, PID1, PIDD1, PIGF, PIK3CG, PLAU, PLCL2, PLEKHB2, PLEKHG2, PMEPA1, PMS1, PNKD, PNOC, POGZ, POLA1, POLR2H, POU2AF1, PPAN, PPAN-P2RY11, PPARG, PPDPF, PPIH, PPM1D, PPOX, PPP1R16B, PPP2CA, PRADC1, PRC1, PRNP, PRPF40A, PRPSAP1, PRR7, PSMG4, PTEN, PTGES, PTPMT1, PTPN1, PUDP, PWP2, PYGL, PYROXD2, QKI, RAB21, RAB22A, RAB29, RAB37, RAB3GAP1, RAB5B, RAB7B, RAB8B, RABGEF1, RAI14, RALA, RALGDS, RAMP1, RANBP2, RANGAP1, RAPGEF1, RASGRP4, RBBP6, RBM12, RBM14, RBM7, RBMS1, RCBTB2, RCSD1, REL, RELL2, RERE, REV3L, REX1BD, RFWD3, RGPD2, RGPD8, RGS16, RIOK1, RIPOR1, RIPOR2, RNASE2, RNASE3, RNASE4, RNASE6, RNASEH1, RNF103, RNF115, RNF167, RNF214, RO60, ROMO1, RPL7L1, RPRD2, RPS21, RRAD, RRM1, RRP15, RSF1, RTN4IP1, RUBCNL, RUSC1, RYBP, S100A12, SAMD4B, SAMD9L, SART3, SATB1, SC5D, SDHAF2, SDS, SEC24A, SELL, SENP5, SERGEF, SERINC3, SERINC5, SERPINE1, SETD1A, SFXN4, SH2D2A, SH3BGRL3, SH3BP1, SH3GL1, SKAP2, SKI, SKIL, SLA, SLC15A4, SLC16A10, SLC16A3, SLC22A4, SLC25A19, SLC25A39, SLC25A42, SLC35A1, SLC35E1, SLC35E4, SLC36A4, SLC39A11, SLC3A2, SLC43A2, SLC46A3, SLC7A1, SLC7A5, SLC8B1, SLCO4A1, SLITRK4, SMAD6, SMAD7, SMARCA5, SMARCC1, SNX30, SOCS1, SPAG4, SPAG9, SPATA13, SPHK1, SPPL2A, SPRED2, SQSTM1, SRSF7, SSBP3, SSBP4, STARD8, STIM1, STN1, STX1A, STX6, STX8, SUCLG2, SUGT1, SWI5, SYNGR1, SYNJ2, SYTL1, SYTL3, TADA3, TAF4B, TAMALIN, TAOK1, TARS1, TBC1D14, TCF3, TCL1A, TDG, TECR, TENT4B, TENT5C, TEX264, TGIF2, TGM2, TGS1, TIMP1, TIPE1, TJAP1, TLE3, TM7SF2, TMBIM1, TMED5, TMEM134, TMEM143, TMEM170A, TMEM170B, TMEM218, TMEM219, TMEM254, TMEM258, TMEM39A, TMEM39B, TMEM51, TMEM52B, TNFRSF10A, TNFRSF12A, TNFRSF18, TNFRSF4, TNFRSF9, TNFSF12, TNFSF13B, TNFSF14, TNPO3, TOP1, TP53INP1, TPI1, TRAF3, TRAK2, TRAM2, TRAPPC12, TRIB2, TRIB3, TRIM38, TRIM44, TRIQK, TRMO, TRMT10C, TSC22D2, TSPAN18, TSPAN32, TSPYL2, TSR1, TUBA4A, TUBB6, TUBD1, TUFT1, TUT7, TXN, U2AF1, UAP1, UBASH3B, UBE2H, UBE2J2, UBE2Q2, UBE4B, UBQLN1, ULK2, UPF2, UQCC2, UQCRQ, USP11, USP14, USP21, USP38, USP5, USP8, USPL1, VAMP2, VAMP5, VEGFA, VPS45, WDR70, WDR73, WDR74, WDR82, WNT10A, WSB1, WWC3, XYLT2, YARS1, YBX3, YIPF6, YPEL2, YWHAG, ZBTB11, ZBTB20, ZBTB21, ZBTB43, ZBTB45, ZBTB7B, ZC3HC1, ZCCHC14, ZCCHC7, ZHX2, ZMIZ1, ZMYND8, ZNF140, ZNF148, ZNF165, ZNF189, ZNF200, ZNF212, ZNF250, ZNF264, ZNF281, ZNF331, ZNF362, ZNF430, ZNF562, ZNF581, ZNF609, ZNF641, ZNF644, ZNF689, ZNF692, ZNF787, ZNF791, ZNF821, ZNF827, ZNF831, ZNF91, ZPR1, ZSWIM6
Column: Table_1.XLS-Hoja1-Differentially_expressed_genes_in_human_PBMC_according_to_the_genotype_rs4947296_in_the_locus_6p21_33_adjusted_P_0_001
Caption: Click here for additional data file

Paper: PMC5733484
